Paper: PMC3217937 (part 10 of 20)
Source: Rummagene, which extracts columns of genes from supplementary tables. Genes are given as human symbols even where the study used another organism, and not in the table's order.

Column: 1756-0500-4-471-S5.XLS-sourceBatch660110-Gastric_tumor_vs_normal_Hippo_Y_et_al
Caption: In the total of 7**5**  Additional file 5Table S4. 72 differentially expressed gene sets  Click here for file
Genes (2330): AADAC AAMP AANAT ABAT ABCA2 ABCA4 ABCB4 ABCB5 ABCC1 ABCC8 ABI2 ABLIM1 ABO ACAA2 ACADM ACADSB ACADVL ACAP1 ACAT1 ACLY ACO2 ACOT7 ACRV1 ACSL1 ACTA1 ACTB ACTC1 ACTL8 ACTN1 ACTN2 ACTN3 ACVR1 ACVR1B ADA ADAM11 ADAM17 ADAR ADCY1 ADCY2 ADCY8 ADCYAP1 ADD1 ADD2 ADGRA3 ADGRE1 ADGRG2 ADH1B ADH4 ADH7 ADRA2A ADRA2B ADRB2 ADRB3 ADRM1 ADSL AEBP1 AFAP1 AFF1 AFF2 AFF3 AGAP2 AGER AGT AGTR1 AHCY AHDC1 AHNAK AIMP2 AK1 AKAP1 AKAP5 AKAP6 AKAP9 AKR1A1 AKR1C1 AKR1C3 AKT2 ALAS1 ALAS2 ALCAM ALDH1A1 ALDH2 ALDH3A1 ALDH3A2 ALDH6A1 ALDOB ALG3 ALOX12 ALPI ALPL ALX1 AMBP AMELX AMH AMPD1 AMT ANG ANGPT1 ANK1 ANKRD1 ANKRD7 ANOS1 ANP32A ANP32B ANXA5 AOC2 AOX1 AP2M1 AP2S1 AP3B2 AP3D1 APBA1 APBB2 APCS APLNR APLP1 APOBEC1 APOC4 APP APPBP2 AQP1 AQP2 AQP3 AQP7 ARAF ARC ARFIP2 ARFRP1 ARHGAP25 ARHGAP45 ARHGDIB ARHGEF16 ARHGEF2 ARHGEF6 ARL4D ARPC1B ARPC2 ARSA ARSD ARSL ASIC2 ASIP ASPA ASS1 ATF1 ATF4 ATF6B ATIC ATP12A ATP13A3 ATP1A2 ATP1A3 ATP1B3 ATP2A1 ATP2A2 ATP2A3 ATP4A ATP4B ATP5F1B ATP5MC2 ATP5PB ATP5PO ATP6V0A1 ATP6V0D1 ATP6V1A ATP6V1B1 ATP6V1C1 ATP6V1F ATRX ATXN10 ATXN2 ATXN3 AUH AVL9 AVP AVPR1B AVPR2 AXIN1 AZU1 B4GALNT1 B4GALT1 BAD BAK1 BAMBI BARD1 BBS9 BCAM BCAP31 BCKDHA BCL2 BCL6 BCL7A BCL9 BCR BDKRB1 BDKRB2 BFSP1 BIRC3 BLK BLTP2 BLVRB BMI1 BMP1 BMP4 BMP5 BMP6 BMPR1B BMS1 BNC1 BNIP1 BNIP3 BPTF BRCC3 BRD3 BRD8 BRME1 BRPF1 BRS3 BTC BTD BTG2 BTK BTN2A2 BTN3A1 BUD31 BYSL C11orf58 C1QBP C1R C2 C3 C5AR1 C6 C7 C8A C8B C8G C9 CA2 CA7 CA8 CA9 CACNA1A CACNA1B CACNA1C CACNA1S CACNB4 CACNG1 CAD CALB1 CALB2 CALCA CALCB CALCR CALM2 CAMK2D CAMK2G CAMK4 CAMLG CAPN1 CAPN2 CAPRIN1 CARMIL1 CARS1 CASP10 CASP2 CASP3 CASP8 CASR CAST CAV2 CBFB CBL CBR1 CBS CBX1 CCIN CCKBR CCL13 CCL19 CCL2 CCL22 CCL5 CCNA2 CCNB1 CCND2 CCNE1 CCNF CCR1 CCR2 CCR3 CCR4 CCR7 CCR9 CCRL2 CCSER2 CCT3 CCT4 CCT5 CCT6A CD101 CD163 CD19 CD1A CD1B CD1D CD2 CD200 CD226 CD247 CD27 CD28 CD36 CD3D CD3E CD3G CD44 CD46 CD48 CD5 CD52 CD53 CD79A CD79B CD80 CD81 CD8B CD9 CD93 CD96 CDC123 CDC20 CDC25B CDC25C CDC6 CDH11 CDH12 CDH15 CDH17 CDH18 CDH3 CDK13 CDK16 CDK17 CDK2 CDK4 CDK5R1 CDK9 CDKN2B CDKN3 CDO1 CDR2 CDR2L CDSN CEACAM4 CEACAM6 CEBPE CELA2B CENPA CENPB CENPC CENPE CENPI CFAP410 CFD CFHR2 CFL1 CFTR CHAD CHAF1A CHD4 CHERP CHGA CHGB CHI3L1 CHI3L2 CHIC1 CHIT1 CHKA CHKB CHM CHN1 CHN2 CHRFAM7A CHRM1 CHRM2 CHRM4 CHRM5 CHRNA2 CHRNA3 CHRNA4 CHRNB3 CHRNB4 CHRND CHRNE CHRNG CIMAP1B CIRBP CITED2 CKAP5 CKB CKM CKMT2 CKS1B CKS2 CLCNKA CLCNKB CLDN5 CLEC3B CLIC1 CLNS1A CLOCK CLPP CLTC CMKLR2 CNGA2 CNGB1 CNN2 CNP CNTFR CNTNAP1 COASY COG2 COIL COL10A1 COL11A1 COL11A2 COL14A1 COL16A1 COL17A1 COL18A1 COL19A1 COL1A1 COL1A2 COL2A1 COL3A1 COL4A1 COL4A2 COL4A3 COL5A1 COL5A2 COL6A3 COL9A2 COMT COPB1 COPS8 COX10 COX4I1 COX6A1 COX6A2 COX6C COX7C COX8A CPA2 CPA3 CPE CPLX2 CPN2 CPNE1 CPS1 CR1 CR2 CRABP1 CRABP2 CREB1 CREBBP CRHBP CRHR1 CRIPTO3 CRMP1 CRY1 CRYAA CRYBA1 CRYBB1 CRYGA CRYGB CRYGC CRYGD CSDC2 CSE1L CSF2RB CSN2 CSN3 CSNK1G2 CSNK2A1 CSNK2A2 CSNK2B CSRP3 CSTA CSTF1 CSTF2 CTCF CTLA4 CTNNB1 CTPS1 CTR9 CTRB1 CTSB CTSE CTSG CTSK CTSL CUL2 CUL3 CXCL1 CXCL12 CXCL8 CXCR1 CXCR3 CXCR5 CYB561 CYB5A CYCS CYFIP1 CYFIP2 CYLC1 CYLC2 CYP11A1 CYP11B2 CYP21A2 CYP24A1 CYP27A1 CYP2A13 CYP2A6 CYP2C18 CYP2C19 CYP2C9 CYP2D6 CYP2E1 CYP3A4 CYP3A7 CYP4A11 CYTH1 CYTH2 CYTIP DAO DAP3 DAPK1 DARS1 DAXX DAZL DBH DBI DBT DCBLD2 DCT DCTD DCTN1 DCTN2 DCUN1D4 DDB1 DDR1 DDX1 DDX10 DDX39A DDX39B DDX3X DEFA4 DEFA5 DEFB4A DES DFFA DGCR6 DGKA DGKD DGKG DGKQ DGKZ DGUOK DHH DHPS DHX8 DHX9 DIO2 DIO3 DLG3 DLG4 DLX2 DLX4 DMPK DMWD DNAH1 DNAH14 DNAH9 DNAJA1 DNASE1 DNASE1L1 DNASE1L3 DNM1 DNM1L DNM2 DNMT1 DNTT DOCK2 DPF2 DPT DPYD DPYS DPYSL2 DPYSL3 DRD1 DRD2 DRD3 DRD4 DRD5 DSC2 DSC3 DTNA DUSP4 DUSP5 DVL1 DYNC2H1 DYNLL1 DYRK2 E2F1 E2F3 EBNA1BP2 ECE1 ECM1 ECPAS EDA EDEM1 EDN2 EDNRA EED EEF1D EEF1G EFNA1 EFNA5 EFNB3 EFR3A EGF EGR2 EGR3 EGR4 EHMT2 EIF1AX EIF2B1 EIF2S1 EIF2S2 EIF3B EIF3E EIF4A1 EIF4A3 EIF4G1 ELANE ELAVL2 ELK3 ELL ELL2 ELMO1 ELOA ELOC EMG1 ENO1 ENPP2 ENTREP1 EPCAM EPHA2 EPHA4 EPHA5 EPHB2 EPOR EPX ERCC1 ERF ERH ESD ESM1 ESPL1 ESR1 ESR2 ESS2 ETFDH ETV1 ETV2 ETV3 ETV4 ETV6 EVI2A EVI2B EWSR1 EXOSC10 EXOSC2 EXT1 EXT2 EYA1 EYA2 EYA3 EZH2 F13A1 F2R F2RL1 FAAH FABP3 FABP4 FAM110B FAM13C FAM50A FANCC FAP FARSA FAS FASLG FBL FBLN1 FBP1 FBP2 FCAR FCER1G FCER2 FDPS FDXR FEV FEZ2 FGF2 FGF3 FGF4 FGF6 FGF8 FGF9 FGFR4 FGR FHIT FHL1 FHL3 FIG4 FKBP1B FKBP2 FKBP3 FKBP5 FLAD1 FLNC FLT1 FLT3 FMO5 FMR1 FN1 FNTA FNTB FOLH1 FOLR1 FOLR2 FOLR3 FOSB FOSL1 FOXC2 FOXG1 FOXI1 FOXK2 FOXM1 FOXO4 FPR1 FRMPD4 FRY FSCN1 FSHR FUBP1 FUBP3 FUCA1 FUT1 FUT2 FUT3 FUT5 FUT8 FXR1 FXYD2 FXYD3 FYN FZD9 GAB1 GABRA1 GABRA2 GABRA3 GABRA5 GABRB3 GABRQ GABRR2 GADD45A GALE GALNS GALT GAPDH GAS2L1 GATA1 GATA3 GATD3 GBX1 GC GCK GCKR GCM1 GCNT2 GDF15 GDI1 GDNF GEM GET1 GET3 GFAP GFER GFI1 GGH GH1 GH2 GHR GHRHR GINS1 GIP GIPR GJA1 GJA5 GJB2 GK2 GLA GLO1 GLRA1 GLRA2 GLUL GM2A GMFB GMPR GNAI2 GNAL GNAO1 GNAT1 GNAT2 GNB2 GNB3 GNG4 GNLY GNPDA1 GOLGA1 GOLGA4 GOT1 GP1BA GP5 GP9 GPD1L GPER1 GPI GPLD1 GPNMB GPR12 GPR162 GPR17 GPR19 GPR3 GPR31 GPR4 GPR6 GPS1 GPSM3 GPT GPX3 GRB10 GRB7 GRIA1 GRIA2 GRIA3 GRIN2A GRIN2B GRK2 GRK4 GRK5 GRK6 GRM1 GRM4 GRM5 GRM8 GRPR GSE1 GSPT1 GSR GSS GSTA2 GSTM5 GSTO1 GSTP1 GSTZ1 GTF2B GTF2E1 GTF2F1 GTF3C1 GTPBP1 GUCA2B GUCY1A1 GUCY1A2 GUCY1B1 GUCY2C GUCY2D GUK1 GYPA GZMM H1-4 H1-6 H2AC6 H2AX H2BC15 H2BC5 H3C1 H4C6 HACL2 HADH HAPLN1 HARS1 HARS2 HAS1 HAS3 HBD HBE1 HBEGF HCFC1 HCLS1 HDC HELZ HERC1 HERC3 HERPUD1 HESX1 HEXA HEXB HGF HGFAC HIF1A HINT1 HIP1 HIPK3 HK1 HLA-DOA HLA-DOB HLA-DQA1 HLA-DRA HLF HMBS HMGA1 HMGA2 HMGB1 HMGB2 HMGCL HMGCS1 HMGN1 HMGN3 HMGN4 HMOX2 HNF1A HNRNPA0 HNRNPA1 HNRNPA2B1 HNRNPC HNRNPD HNRNPK HNRNPM HNRNPU HOXA1 HOXB1 HOXB6 HOXB7 HOXC6 HOXD10 HOXD4 HOXD9 HPCA HPD HPGD HPN HRAS HSD17B10 HSD17B4 HSD3B1 HSF1 HSP90AA1 HSP90AB1 HSPA13 HSPA1A HSPA4 HSPA5 HSPA9 HSPB1 HSPB3 HSPD1 HSPE1 HSPG2 HSPH1 HTATSF1 HTN1 HTN3 HTR1B HTR1E HTR2A HTR2C HTR3A HTR6 HTR7 HTRA1 HTT HYAL1 HYAL3 HYOU1 IARS1 IBSP ICAM1 ICAM3 ICAM5 ID1 ID3 ID4 IDUA IFI6 IFNA1 IFNA10 IFNAR1 IFNAR2 IFNGR1 IFNW1 IFT88 IGF1 IGF2R IGFALS IGFBP2 IGFBP4 IGFBP5 IGLL1 IGLL5 IKBKE IL10 IL10RA IL11RA IL12B IL12RB1 IL13 IL17A IL18R1 IL1A IL1R2 IL2 IL23A IL2RB IL32 IL4 IL6 IL6R IL6ST IL7R IL9 ILF2 ILF3 IMPDH1 IMPDH2 INHBA INPP4A INPP5A INPP5B INPP5J INSL4 INSR INTS9 IPO5 IQGAP2 IRAG2 IRAK1 IRF3 IRF4 IRF5 IRS1 IRX5 ISG20 ITGA1 ITGA2B ITGA5 ITGA6 ITGA7 ITGAV ITGB1 ITGB3 ITGB5 ITGB6 ITGB7 ITIH4 ITK ITPK1 ITPKA ITPR1 IVD IVL JADE3 JAK1 JAK3 JARID2 JCHAIN JUN JUNB JUND KARS1 KAT2B KAT5 KAT6A KCNA3 KCNAB2 KCNB1 KCNC4 KCNH2 KCNJ10 KCNJ11 KCNJ12 KCNJ15 KCNJ2 KCNJ9 KCNMA1 KCNMB1 KCNQ1 KCNQ2 KCTD2 KDM5A KDM5D KEAP1 KHDRBS1 KHSRP KIAA0232 KIAA0513 KIF11 KIF14 KIF23 KIF2A KIF2C KIR2DS3 KIT KL KLF1 KLF10 KLF4 KLF9 KLK3 KLRC3 KLRK1 KMT2A KMT2C KNG1 KPNA2 KPNA5 KPNB1 KRT12 KRT17 KRT18 KRT20 KRT32 KRT35 KRT4 KRT7 KRT76 KRT81 KRT85 KRT86 KRT9 KRTAP1-1 KRTAP5-9 KSR1 KTN1 L1CAM LAGE3 LAMB1 LAMP1 LAMP2 LBR LCK LDHA LDLR LDLRAD4 LGALS1 LGALS2 LGALS8 LGALS9 LGMN LIF LIFR LIG1 LILRB1 LIMK1 LIMK2 LIPA LIPE LIPF LLGL1 LMAN1 LMAN2 LMNB1 LMNB2 LMO1 LMOD1 LOXL2 LPA LPAR1 LPCAT3 LPGAT1 LPIN2 LPO LRP8 LRPAP1 LRRC14 LRRC17 LRRC23 LRRC41 LSP1 LSR LSS LTA LTBP2 LTC4S LTF LTK LUM LY6E LY9 LYST LYZ MAD2L1 MADD MAF MAG MAGI1 MAL MAMLD1 MAN2B1 MAOA MAP1A MAP2K1 MAP2K3 MAP2K5 MAP2K6 MAP3K10 MAP3K11 MAP3K14 MAP3K5 MAP4 MAP4K1 MAP4K2 MAPK1 MAPK14 MAPK3 MAPKAPK2 MAPRE1 MAPRE3 MARF1 MAS1 MAS1L MAST1 MAT1A MATK MBL2 MBOAT7 MC5R MCC MCF2 MCHR1 MCM2 MCM3 MCM4 MCM6 MCM7 MDFI MDH1 MDK MDM2 MDM4 ME1 ME2 MECOM MED1 MED22 MEF2C MELK MEN1 MEP1B MESD MEST METAP1 METTL1 MFAP1 MFAP4 MGAT2 MGAT3 MGAT5 MGST2 MIA3 MIF MIPEP MITF MKI67 MLC1 MLH1 MLLT3 MLN MMD MME MMP1 MMP11 MMP12 MMP13 MMP14 MMP16 MMP19 MMP3 MMP7 MN1 MOB1A MOG MORC3 MORF4L2 MPG MPHOSPH6 MPI MPP2 MPST MPZ MR1 MRPL12 MRPL3 MRPL58 MRPS12 MS4A1 MSH2 MSMB MSR1 MST1R MT1B MT1E MT1F MT1G MT1X MT2A MT3 MT4 MTA1 MTAP MTF1 MTHFD1 MTIF2 MTM1 MTMR2 MTR MUC1 MUC5AC MUC8 MVD MVK MX2 MXD1 MXI1 MYBL1 MYBL2 MYBPC2 MYBPH MYC MYCL MYH10 MYH2 MYH8 MYL1 MYL11 MYL3 MYL4 MYL5 MYL7 MYO1F MYO5A MYO7A MYOC MYOM1 MYOM2 MYT1 NAA10 NAAA NAB1 NAB2 NACA NAE1 NAGLU NAIP NAP1L1 NAP1L3 NAPG NASP NAT1 NCAM1 NCAPD2 NCBP2 NCF4 NCKAP1L NCOA2 NCOA6 NCOR2 NCSTN NDP NDUFS8 NDUFV2 NDUFV3 NEB NEFL NEFM NEK2 NEK3 NELFE NELL2 NF1 NF2 NFATC1 NFATC4 NFE2L1 NFE2L2 NFIC NFIL3 NFIX NFKB2 NFKBIB NFKBIE NFRKB NFYC NGFR NID1 NID2 NINJ1 NIPAL3 NKRF NKX2-1 NKX2-5 NME1 NME3 NMI NNAT NOLC1 NONO NOS1 NOS2 NOTCH3 NOVA1 NPAS1 NPPA NPPC NPRL3 NPTX1 NPY5R NQO1 NR0B1 NR0B2 NR1H2 NR1I3 NR2C1 NR2F6 NR3C1 NR3C2 NR4A1 NR4A3 NR5A1 NR5A2 NR6A1 NRAS NREP NRG1 NRIP1 NRL NTF4 NTHL1 NTN3 NTRK3 NUCLEOLIN NUP160 NUP62 NUP88 NUP98 NUTF2 NXF1 OAS1 OASL OAZ1 OLFM1 OLIG2 OMP OPCML OPRD1 OPRK1 OPRL1 OPRM1 OPRPN OR2H1 OR3A2 ORC1 ORC2 OS9 OSBP OSM OTUD4 OXCT1 OXT P2RX1 P2RX3 P2RX5 P2RY10 P2RY14 P2RY4 P3H4 P4HA1 P4HB PABPC1 PABPC4 PAFAH1B1 PAFAH2 PAICS PAK2 PALM PAPOLA PAPPA PARG PARK7 PARP1 PASK PAX2 PAX3 PAX6 PAX8 PBX2 PCBP1 PCCA PCCB PCDH1 PCDH11X PCDHB11 PCDHGA12 PCDHGB4 PCDHGB7 PCNA PCOLCE PCSK7 PDAP1 PDCD1 PDCD2 PDCD4 PDE1C PDE4A PDE6A PDE6H PDGFA PDGFB PDGFRA PDGFRB PDIA2 PDIA5 PDIA6 PDK2 PDK4 PDX1 PDXDC1 PDXK PDYN PEBP1 PEX19 PFKFB4 PFN1 PFN2 PGAM2 PGC PGK1 PGR PHB1 PHB2 PHC2 PHEX PHF3 PHKA1 PHKG1 PHOX2B PHYHIP PICALM PIGF PIGR PIK3CA PIK3CD PIK3CG PIK3IP1 PIK3R2 PIM1 PIM2 PIN1 PKIA PKLR PKM PKMYT1 PKP1 PLA2G1B PLA2G2A PLA2G5 PLA2G7 PLAAT3 PLAU PLAUR PLCB2 PLCB3 PLCB4 PLCD1 PLCG2 PLCL1 PLD1 PLD3 PLN PLPP3 PLXNB1 PMAIP1 PMEL PML PMM1 PMPCA PMVK PNLIPRP1 PNLIPRP2 PNMT PNO1 PNOC PNPLA4 POFUT1 POLA1 POLA2 POLD2 POLD3 POLD4 POLR2C POLR2G POMC PON1 PON2 POP1 POR POU1F1 POU2AF1 POU2F2 POU3F2 POU4F1 PPARA PPARD PPARG PPAT PPFIA1 PPIA PPIB PPIF PPIL2 PPP1CC PPP1R3A PPP2R1A PPP2R2A PPP2R3A PPP2R5A PPP2R5D PPP4C PPT1 PPT2 PPY PRB2 PRB4 PRCC PRDM2 PRDX1 PRDX3 PRELP PRG4 PRIM1 PRKACB PRKACG PRKAR2B PRKCB PRKCD PRKCG PRKCSH PRKD1 PRKDC PRKG2 PRL PRM2 PRMT2 PRMT5 PRNP PROCR PRODH2 PRPH PRPH2 PRPSAP1 PRR15L PRRT1 PRRX2 PRSS1 PRSS3 PRSS8 PRTN3 PSEN1 PSG7 PSMA2 PSMA3 PSMA4 PSMA5 PSMB1 PSMB2 PSMB3 PSMB4 PSMB5 PSMB7 PSMC1 PSMC2 PSMC5 PSMC6 PSMD11 PSMD12 PSMD14 PSMD2 PSMD4 PSMD6 PTCRA PTGER2 PTGER3 PTGES3 PTGR1 PTGS2 PTH PTH1R PTHLH PTK2B PTK6 PTK7 PTMA PTP4A1 PTPN1 PTPN12 PTPN2 PTPN21 PTPN3 PTPN7 PTPN9 PTPRA PTPRC PTPRCAP PTPRD PTPRF PTPRH PTPRN PTPRN2 PTPRR PTPRS PTPRZ1 PTX3 PUDP PUF60 PUM1 PUM2 PUM3 PWP1 PWP2 PXN PYY QSOX1 QTGAL R3HDM1 RAB13 RAB27A RAB27B RAB31 RAB33A RAB3A RAB40AL RAB40B RAB5A RAB5B RABEPK RABGGTA RABIF RAC2 RAD21 RAD23A RAD23B RAE1 RAG2 RALBP1 RALY RANBP1 RAP1GAP RAPGEF1 RAPSN RARB RARRES1 RASL10A RB1 RB1CC1 RBBP4 RBBP7 RBL2 RBM10 RBM42 RBM6 RBMX RBP1 RBP3 RBPJ RBPMS RCN1 RCVRN RDH5 REEP5 REG1A REG1B REG3A REL RELA RELB REST RFC1 RFC4 RFC5 RFX1 RFX3 RGS16 RGS3 RGS7 RHAG RHD RHEB RHOD RHOH RIMS3 RIPK1 RNASE1 RNASE3 RNASE4 RNF10 RNF103 RNF5 RNPS1 RO60 ROR1 RORC RPA1 RPA2 RPA3 RPL11 RPL12 RPL13 RPL23 RPL24 RPL29 RPL3 RPL31 RPL34 RPL38 RPL7 RPL8 RPN1 RPN2 RPS16 RPS19 RPS26 RPS27 RPS3 RPS5 RPS6KA2 RPS7 RRAGB RREB1 RRM1 RRP1B RRS1 RUNX1 RUNX2 RXRB S100A10 S100A11 S100A13 S100A2 S100A4 S100A5 S100A9 S100G S100P SAFB SAFB2 SAG SALL1 SAP18 SCAF11 SCAP SCGB1A1 SCN1B SCN2A SCN4A SCN7A SCNN1A SCNN1B SCNN1G SCTR SDF2 SDS SEC13 SEC14L1 SEC24C SEC61B SECISBP2L SELE SELENBP1 SELP SEMA3B SEMA4D SEMG2 SEPHS1 SERPINA2 SERPINB10 SERPINB3 SERPINC1 SERPINH1 SERTAD2 SET SF3A1 SF3A3 SF3B2 SF3B3 SFTPA1 SFTPA2 SGCD SGCG SGK1 SH3GL2 SHC1 SHC3 SHMT1 SHMT2 SHOX SIAH1 SIRPA SIRPB1 SIX1 SKI SKP1 SLA SLAMF1 SLBP SLC10A2 SLC10A3 SLC11A1 SLC12A1 SLC12A3 SLC14A1 SLC14A2 SLC15A2 SLC16A1 SLC17A2 SLC17A4 SLC18A1 SLC18A2 SLC19A1 SLC20A1 SLC20A2 SLC25A1 SLC25A4 SLC25A46 SLC28A1 SLC2A3 SLC2A4 SLC30A1 SLC30A3 SLC31A2 SLC35A2 SLC35F2 SLC39A6 SLC39A7 SLC4A1 SLC5A11 SLC5A2 SLC5A5 SLC6A1 SLC6A12 SLC6A2 SLC6A6 SLC6A8 SLC6A9 SLC7A2 SLC7A5 SLC8A3 SLC9A1 SLC9A2 SLC9A3 SLCO2A1 SLN SMARCA4 SMARCD1 SMARCD2 SMC1A SMG1 SMPD1 SMPDL3B SMS SMTN SNAPC2 SNAPC3 SNCA SNRPA SNRPB SNRPB2 SNRPC SNRPD3 SNRPE SNRPF SNRPG SNTA1 SOD2 SOX4 SOX6 SOX9 SP1 SP110 SP3 SP4 SPAG1 SPARC SPIB SPIN2A SPINK1 SPINK2 SPN SPP1 SPTAN1 SPTB SPTLC2 SQSTM1 SRD5A2 SRF SRGN SRI SRM SRP54 SRP72 SRP9 SRPRA SRPX SRSF9 SSB SSBP1 SSR4 SSRP1 SST SSTR1 SSTR2 SSTR3 SSTR4 ST3GAL1 ST3GAL4 ST8SIA4 STAB1 STARD8 STARD9 STAT1 STAT4 STC1 STIL STIP1 STK3 STMN1 STOM STX1A STX4 STXBP2 SULT1C2 SULT2A1 SUMO1 SUMO2 SUMO3 SUPT6H SURF1 SUSD6 SUZ12 SYCP1 SYN1 SYN2 TAC1 TACR3 TAF1 TAF11 TAF12 TAF1C TAF4 TAF4B TAF6 TAGLN2 TAT TATDN2 TAX1BP3 TBC1D31 TBCB TBL3 TBR1 TBX2 TBX5 TBXA2R TCEAL1 TCF15 TCF19 TCF20 TCF3 TCHH TCN1 TCP1 TEAD4 TEF TERF1 TERT TFAM TFAP2B TFDP2 TFE3 TFF1 TFF2 TFF3 TFPI2 TFRC TG TGFB2 TGFB3 TGFBI TGFBR1 TGIF1 TGM2 TGM3 TGOLN2 TH THBD THBS1 THBS2 THOC1 THOP1 THRA THRB THY1 TIAL1 TIMP1 TIMP3 TIMP4 TKT TLE4 TLE5 TLK2 TLN2 TM9SF4 TMED10 TMEM106A TMEM115 TMEM151B TMEM187 TMEM94 TMOD1 TMPO TMPRSS15 TMSB10 TMSB4X TNFAIP1 TNFRSF11B TNFRSF14 TNFRSF17 TNFRSF25 TNFRSF4 TNFRSF8 TNFSF8 TNNI1 TNNT3 TNP2 TOB1 TOB2 TOMM20 TOP1 TOP2A TOPBP1 TP53I11 TP73 TPD52L1 TPM2 TPR TRADD TRAF1 TRAF3 TRAF6 TRAP1 TRAPPC10 TRD TRIM25 TRIM28 TRIP10 TRIP11 TRIP13 TRO TRPC1 TRPC3 TSBP1 TSC22D3 TSFM TSHR TSN TSPAN3 TSPAN31 TSPO TST TTC1 TTK TUB TUBA1A TUBA4A TUBB TUBB3 TWF1 TWIST1 TXN2 TXNIP TYMS U2AF2 UBA1 UBA7 UBB UBE2A UBE2C UBE2D3 UBE2I UBE2N UBE2S UBE3A UBL4A UBTF UBXN2B UBXN4 UCHL3 UCN UCP1 UCP3 UFD1 UFM1 UGCG UGP2 UGT2B15 UMOD UMPS UNG UPK2 UPP1 UROD USP11 USP13 USP14 USP9X USP9Y VAMP1 VAMP3 VAMP7 VARS1 VASP VAT1 VAV1 VAV2 VBP1 VCAN VCL VDAC1 VEGFC VEZF1 VGLL4 VIL1 VIP VPS41 VPS45 WASL WDR43 WIPF1 WNK1 WNT1 WNT10B WNT5A WTAP WWOX WWP2 XBP1 XCL1 XK XPA XPC XPO1 XRCC1 XRCC2 XRCC4 XRCC6 YAP1 YBX1 YBX3 YJU2B YLPM1 YWHAB YWHAE YWHAQ YY1 ZAP70 ZBTB16 ZBTB17 ZC3H3 ZER1 ZFP36L1 ZKSCAN7 ZNF117 ZNF132 ZNF134 ZNF135 ZNF141 ZNF146 ZNF160 ZNF177 ZNF184 ZNF185 ZNF197 ZNF211 ZNF239 ZNF250 ZNF268 ZNF280B ZNF3 ZNF33A ZNF592 ZNF76 ZNF787 ZNF8 ZNHIT3 ZP2 ZPBP ZSCAN26 ZYX
